Paper: PMC7615629
Source: Rummagene, which extracts columns of genes from supplementary tables. Genes are given as human symbols even where the study used another organism, and not in the table's order.

Column: v358.xml-Table_1-Unnamed_0
Genes (13): ADRA2A CACNA1C CCL11 CCR3 IL33 IL5RA MRGPRX2 SCN10A SIGLEC8 SLC6A4 TRPA1 TRPM8 TRPV1
